Paper: PMC8834042
Gene lists read by software from the paper's tables and supplementary files (Rummagene). Names were converted to human gene symbols, whatever the organism studied; row order is not kept.

Column: cells-11-00556.nxml--DUB
Caption: research is needed to uncover the substrates and complete physiological functions of most DUBs (**Table 1**)  Potential roles of DUBs in neurodegenerationATXN3BAP1CYLDPSMD14TNFAIP3UCH-L1UCHL-5USP1USP4USP7USP8USP10USP11USP12USP13USP14USP18USP22USP30USP33USP36USPL1USP9XYOD1
Genes (22): PSMD14, CYLD, USP33, USP7, USP30, USP8, USP12, USP11, USP9X, USP13, BAP1, USP18, YOD1, USPL1, USP10, USP14, USP1, TNFAIP3, USP22, ATXN3, USP4, USP36
